Paper: PMC5813895
Gene lists read by software from the paper's tables and supplementary files (Rummagene). Names were converted to human gene symbols, whatever the organism studied; row order is not kept.

Column: pntd.0006202.s020.docx-0-3
Caption: SNPs in further Thai control (n = 244) and case (n = 20) samples (**S7 Table**)  Association p-values in the entire Thai cohort in six and two SNPs selected from the sets of BMIX-associated SNPs with DF and DSS phenotypes, respectively.(DOCX)  Click here for additional data file
Genes (5): AHRR, CHST10, GRIP1, PLCB4, PPP2R5E

Column: pntd.0006202.s015.docx-0-Gene; pntd.0006202.s018.docx-0-Gene
Caption: We further analyzed the Thai DSS vs. control cohort (Table 1, Fig 2B, **S2**)  Significant SNPs in BMIX analysis for Thai DSS vs control test.The base position refers to GRCh37 genome assembly.(DOCX)  Click here for additional data file
Genes (6): CFAP299, CSGALNACT1, LTBP1, PLCB4, UBE2T, XDH

Column: pntd.0006202.s016.docx-0-Gene; pntd.0006202.s019.docx-0-Gene
Caption: CHST10 codes for carbohydrate sulfotransferase 10 (S4C Fig), has nine significant SNPs (Table 1, **S3**)  Significant SNPs in BMIX analysis for Thai DF test.The base position refers to GRCh37 genome assembly.(DOCX)  Click here for additional data file
Genes (8): AHRR, CHST10, DNM3, GPHB5, GRIP1, PPP2R5E, PRDM9, PTPRB
